Paper: PMC13524700 (part 2 of 2)
Gene lists read by software from the paper's tables and supplementary files (Rummagene). Names were converted to human gene symbols, whatever the organism studied; row order is not kept.

Column: mmc3.xlsx-Table_S2-Unnamed_6
Genes (158): THBS1, TSSK6, PPP3CA, TGFBI, KNG1, TUBA4A, HSPA5, RHOB, CLTC, NOTCH2, HSPA8, ITIH1, FN1, SERPINC1, TTC21B, PARD3, MXRA8, ACTB, IMPDH2, PYGB, PYGL, F13A1, F2, CFL1, FCGBP, PSMB3, PZP, FBLN1, BPI, ITGB3, PURA, LAMC1, YWHAZ, TNC, LAMA2, APOB, HSP90AA1, FGF12, PKM, IKBIP, VMA22, ITIH3, GMPR, MYH9, KRT10, LAMB2, F11, VCL, TUBB1, ANGPTL6, LIMS1, CFP, GNAI2, VWF, PSMA7, GP2, ALB, RELN, PIGR, TLN1, C1QTNF3, LDHB, PACSIN2, APOA1, ITGAV, MAPRE2, YWHAB, PRDX1, PSMB8, MASP1, MSN, RTP3, CAP1, APPL1, F5, ALDOB, FLNA, SEPTIN2, THOC2, LTF, C1QC, CCT3, PRKCB, FGG, ITIH4, HABP2, KRT5, CLU, SERPINF2, PTPN11, CAT, PSMA4, NOTCH3, AMBP, APOA4, FARSB, TPM3, MICAL2, PSMB7, RASGRP2, APOD, FGB, STK24, CALD1, PDIA3, C1R, TCP1, PSMD2, CORO1A, AVIL, PRPS1, C9, ATRN, GSN, HBB, ACTN1, FBN1, ILK, HP, TATDN3, PDE5A, TTI1, RAC1, CD5L, NELFA, C7, AMPD2, NPEPL1, THBS3, CCT7, COMP, HSP90AB1, PSMA1, F13B, NUDT12, CNP, IFIT2, C3, RAP1B, EEF1G, ITIH2, TGFB1, TF, AHCY, PRG4, VASP, COLEC10, KCTD1, COL6A1, ERP44, YWHAG, A2M, USH1G, CP, PCMTD1, PCSK5, EML2, NPTX1

Column: mmc3.xlsx-Table_S2-Unnamed_7
Genes (1367): BROX, F5, ANXA2, TPR, RTCB, LUC7L3, STT3A, RPL30, PPP2R1A, ERBIN, TRIR, VCAN, STAT1, KRT8, PSMD13, ATP12A, KRT1, RPS8, EZR, KRT80, DHX30, S100A14, PABPC4, CKAP4, ALDH2, MARS1, TSPAN7, G3BP2, BCLAF1, PSMD3, EIF2B4, LRIG3, PSMB8, SMARCA4, GNA13, TGFBI, SRGAP2, TMED9, TUBB4A, PEPD, FKBP3, KHSRP, STXBP3, EIF3H, ACAA2, COX5A, KNG1, RDX, LTBP1, HNRNPAB, EPS15L1, LGALS3, LGALSL, PRRC2A, RPS11, NNT, PABPC1, HINT1, MIF, SYNCRIP, ADAM10, MAPRE1, EDF1, EMCN, NUDC, STOM, RHOG, PLEKHB2, FTO, SERBP1, DNM3, FLOT1, TTC21B, LYN, YWHAH, TCP1, CLASP1, TSPYL5, HYOU1, DARS1, SUCLG1, FDPS, GLS, PDAP1, CCT6A, DSP, DNAJA2, TBC1D4, PKM, SEC61B, SEPTIN11, TUBB3, LUC7L2, PSMB3, AVIL, ILF3, FERMT3, H1-3, RAB10, CNP, CORO1B, PSMC1, FAM3C, ALDH7A1, CD2BP2, PEBP1, NCK2, SRI, PARP1, GARS1, TNIK, PDIA6, EFHD2, C3, NQO1, ITGA2, SAA2, AKR1C1, ITGB3, CLEC1B, RAB21, SF3B5, CMPK1, ARG1, ARHGEF1, TXNDC5, HNRNPA2B1, RPS5, LYPD3, ADCY6, CNBP, RPS3A, ARRB1, RPL27, APOA1, TSN, XRCC6, MLEC, SERPINH1, NAPA, GMPS, MDH2, SAE1, SRP9, PRG4, PFDN1, PIP4K2A, RPL18A, HGS, HSD17B10, CNPY2, S100A9, MSN, LAP3, HMGCS1, LAMP2, GSR, QARS1, PARVB, RPL28, NCKAP1, VTA1, ADAM17, PARD3, UCHL5, ST13, PCNA, CTRL, RPL37A, GRHPR, ARHGDIB, BTF3, SSR4, HDAC2, YARS1, AK1, KCTD10, KRT77, ITSN2, PSME3, GMDS, ANP32B, NME2, ACO2, SEC61A1, ATP6V1A, P4HB, UNC13D, RPLP2, SLC12A2, GAPDH, SPDL1, PTPN11, F11, CD84, PSMD11, SRP54, DNAJA1, VAPB, VPS26B, STRAP, OTUB1, TUBB, TMED7, CIRBP, EIF5A, FEN1, DSG1, RCC1, EXOC3L2, LAMB1, HNRNPH1, PSTPIP2, PHGDH, SSB, YTHDF3, RO60, TXNDC17, TBCB, PSMD14, PRMT5, CD55, NEU2, MTTP, HNRNPA1, IDH3A, GP2, GAA, RPL38, NPEPPS, CCT7, PNPT1, UBE2M, MYO5A, STRN, PTBP1, CPNE3, ATIC, NAP1L1, PLP2, SLC12A7, MDH1, DDX17, HNRNPUL1, NEDD4, CFL1, MBP, WIPF1, RPN1, CSRP1, PLIN4, CRMP1, MBD3, RAB14, NME1, MARCHF8, PRPF19, P2RY1, RSU1, KRT17, ATP6V1B2, PLSCR3, ACTR2, ADAM9, CHMP4A, CST6, PTPRA, SCAMP1, FGB, PPIF, SLC9A1, YBX1, FH, CSE1L, OLFML2B, MRPL49, RBX1, RFC5, RPS14, DLD, RAP2A, KRT18, HAT1, SEC62, NDUFA8, IDH2, EEF2, DNAJC13, CAND1, AARS1, LRRC8D, VPS4B, PTP4A2, RPL13, FGG, LSM4, PSMA3, NAA15, MCM7, G6PD, HSPD1, RCC2, CNDP2, PRPF4, TNC, DNAJA4, C1QC, ACLY, TNK2, RBMX, RPS9, IQGAP2, F13B, TIMM8B, C9, CPPED1, MAP1B, ENSA, SPTAN1, ECPAS, PLBD1, MAP2K1, TMED4, PIGR, GNA11, CA2, DENR, TSPAN14, PCBP1, TTI1, MAT2A, CD5L, G3BP1, STIP1, NPEPL1, SFPQ, EIF3J, HGD, CACYBP, SRSF2, CPNE1, SLC12A6, GNB1, SGTA, LAMC1, ACAT1, RPL22, MYO1C, PACSIN2, RAE1, DHX15, F2, DNAJC8, ARFIP1, ENAH, TOMM22, SERPINF2, VSIR, SNAP25, CCT2, SRSF9, VPS28, PPP1CA, TM4SF5, CLU, DNAJC5, PCSK1N, PA2G4, CHP1, S100A13, APOA2, RAP1GAP2, ABHD14B, PGD, HNRNPK, EEF1D, INF2, CAPZA1, KTN1, RANGAP1, TMEM106B, SEMA4C, POF1B, SIX5, DBN1, TMOD3, LRRFIP2, CAPRIN1, RAB8A, HNRNPM, UBXN7, ANXA7, VCL, OPA1, RASSF10, FCGBP, PRPF3, NARS1, PLK1, TMEM263, CFI, ALYREF, SCAMP2, EFTUD2, CALD1, MTA2, PPP1CC, PDE5A, FKBP4, CDC42SE1, MFGE8, STOML2, MIA3, CD37, ATP2A3, USO1, RPS15A, HSPA4, KCTD12, VCP, MAPT, MTCH2, MAP2, RPL11, YWHAB, FIS1, TOMM40, RPS4X, EIF3G, GNPNAT1, PTPA, ITGA2B, RELN, EIF6, ATP5F1A, PHB1, NSFL1C, MATR3, HNRNPF, DAAM1, AFP, TPM3, SEC63, PSMD1, PARK7, AAK1, YWHAQ, ETFA, OXSR1, PAFAH1B3, AHSA1, DDX5, DSTN, ADI1, MTHFD1, GP1BB, IPO5, CIB1, H1-2, PTMA, CYC1, SORD, SEC22B, LEPROT, RAB38, IMPA1, ANXA5, KRT3, PSIP1, FAM50A, ALDOB, PPP6R3, GCN1, TMX3, ATP6V1E1, PKP1, CASP3, ATP5F1D, SARS1, TSPAN2, SDHA, APPL1, OLA1, DYNC1H1, TIPRL, ADAMTSL2, RPS3, TES, RPL12, ABCF1, UBAP2L, EIF3I, EIF3A, MCM2, SRC, VPS33B, DDX1, ATP5F1B, TUBA4A, RPL18, TFG, RPS7, PFN2, TXNL1, GC, TPP2, PRKAR1A, PAFAH1B1, EIF3L, SS18, IDH1, NT5C3A, NASP, EIF2S1, MSTN, ATP2B1, F11R, DNASE1L1, GGCT, SMG1, U2AF1, TUBB1, PSMC4, PLG, PLCG2, RANBP3, ACSS2, EIF2S2, MSH6, PSMD4, HSPA9, ZDHHC2, EPRS1, CUL4A, SULT1C4, PCNP, PDIA3, IGFBP2, BAX, ILK, USH1G, MYL9, TIMM13, SLC44A2, VPS25, GDI1, DPYSL2, CDC37, TNN, ABCC4, PI4KA, RPL5, EWSR1, ALDH1A1, TMX1, SRSF1, LIMS1, PZP, EIF4G1, IGF2BP3, COPS5, ATP5IF1, HNRNPC, NDUFV1, FBLN1, PTGES3, CSTF2, ITGAV, COX7C, IGFBP5, KIF5B, SUB1, RPL36, PITHD1, ITIH2, PPID, TPD52, KIDINS220, RHOB, STXBP5, MRPL12, NSF, AK2, VAMP8, LPAR1, RAP1A, PPIB, EEF1G, DSC1, THBS4, PNN, CDC42, CLTC, CAPZB, CBX1, RPS27A, RPS12, COLEC11, CALU, COPS4, SELENBP1, HADHA, VBP1, LASP1, TPT1, RAB7A, RPS25, ITGB2, ECE1, MTM1, SCAMP3, SRRT, SHMT2, TMSB4X, DDI2, CAPN2, ACTN4, PRDX2, OXCT1, H1-10, LTF, RPS16, BTK, RPL21, KIF1A, TOMM70, YWHAZ, TXN, GRIPAP1, KLK7, SHTN1, COL3A1, SF3A1, PPP2R5D, NPM1, PSMB2, SF3B2, VTN, PFDN6, DIP2B, KNTC1, SSC5D, CLDN5, HSPA8, ITIH3, ATP5MG, DTD1, IST1, STK24, BOLA2, EEF1A1, ARPC2, SELL, KRT7, CYFIP1, IKBIP, IMMT, GMPR2, STXBP2, VASP, MARCHF5, A2M, FGA, CD151, ARPC3, EFR3A, VARS1, SH3BGRL3, NHERF1, ACTR1B, FN1, HDHD2, AAMP, KRT75, NANS, CLINT1, MARCKS, ALPL, SYTL4, ILKAP, TRIM28, TALDO1, GRB2, LMAN1, C5, PKHD1L1, VWF, SRP72, PSMD7, MANF, SOD1, MAP4, KLK10, DDB1, VPS52, SF1, HSPA1L, GNB4, CCDC124, CCT3, HSPH1, BUD31, RPSA, DDOST, TGFB1, RAP1GDS1, USH1C, ADGRG1, RPE, PCSK5, NUDT21, CPN2, TLN1, ALDH6A1, PFKP, NUDT5, PRDX3, RAB1B, RPL8, RAB27B, RHBDF2, NACA, ENO1, NEDD8, ATP1A1, HSPA5, EIF2B1, SNRPG, PFDN2, KIF2A, LDHA, ST8SIA4, SERINC1, RPS13, SET, ITIH1, ITIH4, PTK2B, SND1, TUBB6, KPLCE, SBDS, PSMA1, VDAC2, COPB2, ABI1, PDHB, ELMO2, YJU2, PDCD5, BAG2, CORO1C, CANX, CPSF7, FABP5, PAAF1, PCSK1, RTN4, VPS29, KRT19, PPME1, UBA1, TMED10, PSMC3, IL22, S100A8, FLII, TM9SF3, APOM, PSMB6, STX7, GPHN, ARF6, FCER1G, SF3A2, KHDRBS1, ZDHHC5, GOLM1, APOA4, THBS1, ABRAXAS2, RPL24, HNRNPU, RAD23A, CFB, RUVBL1, EIF2S3, PIK3R6, VAT1, SYMPK, LANCL2, ANXA4, SF3A3, RPL7A, SLC25A3, LYRM7, RAB5C, APOC2, MYH10, PRKG1, RAB35, SYTL3, ARRB2, RPS18, ARPC1B, DPYSL3, SERINC5, TRIP10, EHD3, BAG6, SLC6A4, ITGB1, TBC1D10B, LIN7A, IPO8, AKR1A1, GNAI3, TKT, ATP2C1, TF, PEX11B, ERH, NUP205, DHX9, CAMSAP1, PTMS, DDAH2, RTP3, PDCD6, RAB1A, GANAB, LPP, ATP2B3, MASP2, PRMT1, DDX39A, NUCB1, AMBP, TIMM10, RPL23A, TXNRD1, COX6B1, CAPNS1, EHD1, GLG1, ORAI1, NID1, EIF3B, EIF4B, ATP1A4, MMGT1, LMNA, PGK2, ILF2, DLG3, RPL10A, SPTBN1, CDK1, MAPRE2, PSMA7, RAB6A, PPP5C, DLST, CAPN1, RPL4, RPL13A, MCM6, EIF4A3, C4A, BAG3, EIF5, XPO1, CSNK2B, CTTN, GPD2, ACADVL, DDX23, IMPDH2, ALDH9A1, PTAFR, DNAJB1, NIBAN1, RAP1B, ESD, PIN4, KIAA0319L, MRPS11, RPL14, ALDOA, XPR1, LCAT, PRPSAP2, GNG7, PGAM1, EIF4A1, SH3GLB2, STAMBP, IFIT2, HNRNPD, PRKAR2B, TM9SF2, SFN, TRAP1, MCM4, GSN, MCM3, MSI2, SH3GLB1, LAMA2, CCT4, PCYOX1, ENO2, TSFM, RFC4, UGP2, PSMB1, TSPAN9, CSDE1, MTHFD2, CPLX2, SERPIND1, PPP1R7, EML4, ATP5F1C, STAM, ATP1A3, PSPH, PYGL, SOD2, PTGS1, LCP2, HSP90AA1, IQGAP1, XPO7, DPM3, TPI1, HPRT1, DNM1L, VIM, LDHB, CAMK2D, HEG1, DCTN2, DPP3, UCHL1, MYCT1, FTH1, PRKCSH, AP1B1, PITPNB, GALK1, COLEC10, SLC16A1, RBBP7, ATRN, SFXN1, HARS1, ERP44, SEC14L2, VDAC3, ABCC1, CP, EPPK1, PURA, CFL2, RPS28, ANGPTL6, GSPT1, ACTR3, HSPA6, SRGAP1, PRPSAP1, APOE, PSMD2, ADSL, PAICS, UBE2L3, CKB, STXBP1, RPL31, PPP3CA, EPB41, RPS26, UQCRC2, GNG5, GNAQ, C1QTNF3, SPN, SUMO2, SLC2A3, RPS21, RALA, TGM1, C1R, SCG3, CEP170, SERPINB12, NAA50, DNAJB4, NUP93, RECQL, GLRX3, PGK1, STX4, TRMT112, XRCC5, ANP32A, DAZAP1, HBB, NCAM1, ANTXR2, RAC1, ACTB, COPS2, C8A, MYL6, RDH11, MASP1, STMN1, HMGB2, GPS1, GOT2, FUBP3, RPL19, IDE, APOB, ITM2B, HSPE1, DYNC1LI1, TUFM, TARDBP, GPI, OAT, EIF3K, FHOD1, DNAJC2, RAN, PSMB7, IDH3B, CHMP1A, PIP4K2C, ERO1A, CD44, ATP2A2, PDHA1, FKBP1A, TGFB1I1, KRT2, TTYH3, MRI1, GMPR, RAC2, ABCB6, ARCN1, PSME1, PPM1G, CKMT1A, TATDN3, ENO3, KRT10, AP1M1, RPL34, SARNP, ARHGAP45, UBC, LTA4H, HSPB1, CHD4, RTRAF, FLNB, PERP, RFFL, PPIL1, RPS20, RAB6B, ASAP2, DDX39B, PLTP, PSME2, SMAD4, CORO1A, RALB, TPD52L2, AIFM1, RPS15, ARF4, LCP1, FUBP1, ZNF207, STIM1, ANXA11, YWHAE, WBP2, YWHAG, ESYT1, CHST3, DNAJB2, PLEK, BUB3, RPLP0, RPS17, ADRM1, PAM, UBE2V2, PPP1R12A, LYPLA2, CDH1, ABCE1, CCT5, FGR, NDUFAB1, CAPN5, RGS10, COPS6, PTPRJ, ETF1, PCMTD1, BRK1, AHCY, CPE, BRCC3, MYO5C, ARHGAP18, CS, LAPTM5, CNN2, FARSB, VPS37B, NDUFA5, TAGLN3, CAT, GNAS, GNG11, AP3D1, MCAM, EFEMP1, SF3B1, SYNJ2BP, RAD23B, RHOA, WDFY1, SRRM2, PTPRC, CLEC3B, NCCRP1, SLC40A1, DCTN3, PSMA2, LRPPRC, RPL3, COTL1, PSMC6, UBXN1, PPT1, RPL15, GMPPA, CCAR2, PDLIM1, RPL29, DCTPP1, RBM8A, GNAI2, FHL1, ACTN1, NOX5, RAB2A, HNRNPA3, ALB, ITGAM, RPS2, DYNLL1, ELOB, KRT24, PRKCB, PSMA4, TUFT1, MGAM, ALOX12, GATAD2B, KRT15, ITGA6, TNS4, PSMA5, RPS19, NMT1, MYH9, GDI2, APEH, SCG2, RAB4A, PSMD6, RPL26, EMILIN2, NIPSNAP1, ARRDC1, CALR, PPIA, ACTR1A, THBS3, RTN1, ALOX12B, PDCD6IP, CCT8, TAGLN2, GLUD1, RPL32, SUGT1, NONO, AMPD2, SLC44A1, C8B, M6PR, PEF1, VDAC1, PDIA4, MYG1, ITGA4, PYGB, PCMT1, SNRPF, RUVBL2, C7, EIF4G2, FASN, XRN2, TPM4, GAPVD1, CSNK2A1, RASGRP2, SCGN, PIP4P1, STX12, ATP7A, PTPN12, COX7A2L, ITGAL, FLNA, ANK1, PUF60, EML2, TRMT61A, SNAP23, F13A1, RPL6, GLUL, SEPTIN2, PRKDC, PSMC5, NOTCH1, GTSF1, KARS1, EIPR1, MYCBP, HSP90AB1, KRT5, VPS4A, RHOT2, STK10, RER1, GRAP2, MPL, THAP4, LMNB1, TMED2, PTPN6, NPTN, CAP1, GNA15, NUCLEOLIN, DSC3, ACP1, CHCHD3, SLC25A11, ANP32E, VGF, DNM2, PSMC2, BASP1, TRIM47, GLO1, CLIC1, CLIC4, BLMH, LMAN2, KRT85, SDCBP, TARS1, ANXA6, ACOT7, PCBP2, SERPINC1, HNRNPDL, CHMP2A, NUP35, CPNE2, PDCD10, F2RL3, KRAS, HP, HSP90B1, GLIPR2, HMGB1, TAOK3, COPS3, PRDX6, ASL, RAB27A, PRPS1, EMC2, COMP, SKP1, HIBADH, PFN1, RASA3, APOH, RACK1, DOCK5, RANBP1, LGALS8, CD109, GBA1, CXCR4, KPNB1, ERP29, CFP, RPL17, SEPTIN7, CHMP4B, CPSF6, APOD, DNAJC7, CTNND1, CYB5A, CD36, SNRPD2, ARHGDIA, PRDX1, RPS10, PNP, LPCAT1, LRRC59, CAB39, KCTD1, AKR1B1, ATP5PB, PHB2, ADIPOQ, EXOSC7, CLTA, UBA6, AP2M1, ALDOC, APEX1, WDR1, TP53I11, CBS, QKI, GORASP2, DYNC1I2, USP15, PSMD9, ATP6V0A1, RPL7, DYNLRB2, YKT6, HNRNPL, HUWE1

Column: mmc4.xlsx-Table_S3-Table_S3_EV_proteins_detected_by_DIA-MS; mmc5.xlsx-Table_S4-Table_S4_ExoCarta_top_100_sEV_proteins_detected_by_DIA-MS
Genes (15): HSP90AB1, YWHAZ, CD44, HSPA8, FN1, CFL1, THBS1, PPIA, MYH9, RAN, ACTN1, PFN1, FLNA, ACTB, YWHAG

Column: mmc4.xlsx-Table_S3-Unnamed_1; mmc5.xlsx-Table_S4-Unnamed_1
Genes (49): KPNB1, HSP90AB1, CCT3, THBS1, ANXA11, CDC42, HSP90AA1, YWHAG, YWHAE, AHCY, EEF1A1, TCP1, ALDOA, RAP1B, VCP, ANXA5, ANXA4, ITGA6, FN1, PDCD6IP, FLNA, RHOA, CFL1, YWHAQ, ITGB1, EEF1G, LDHB, ENO1, CCT2, HGS, PKM, ACTB, MYH9, YWHAZ, ACTN1, GAPDH, EEF2, FLNB, ARF1, YWHAB, CCT5, HSPA8, PFN1, CLTC, PRDX1, HSPA5, GNB1, MSN, GNAI2

Column: mmc4.xlsx-Table_S3-Unnamed_2; mmc5.xlsx-Table_S4-Unnamed_2
Genes (32): ANXA4, MYH9, AHCY, YWHAB, TCP1, MSN, YWHAZ, GAPDH, ACTB, RAP1B, THBS1, PRDX2, YWHAG, VCP, TPI1, ALDOA, HSPA5, CCT3, PKM, GNB1, CLTC, CCT2, RHOA, FN1, HSPA8, ITGA6, FLNA, ACTN1, ACTN4, PRDX1, ARF1, HSP90AB1

Column: mmc4.xlsx-Table_S3-Unnamed_3
Genes (83): MYO1C, CDC42, GNB1, GDI2, TPI1, RHOA, SDCBP, CCT2, VCP, ALDOA, CLTC, KPNB1, LDHA, ACTN4, HSP90AB1, MYH9, ANXA5, ENO1, HSPA5, EEF1A1, HGS, LDHB, ARF1, AHCY, ATP1A1, PKM, GNAI2, RAB14, YWHAB, PPIA, GAPDH, ANXA6, EEF1G, SLC16A1, ADAM10, YWHAZ, YWHAG, VPS4B, PDCD6IP, GPI, MFGE8, UBA1, PRDX1, ACTB, HSP90AA1, ANXA4, ITGB1, YWHAE, ACLY, RAP1B, FN1, RDX, LAMP2, CLIC1, THBS1, ACTN1, RAN, CD44, EEF2, HSPA8, EHD1, ANXA7, TCP1, PRDX2, FLOT1, ITGA6, CFL1, RAB5C, MSN, TKT, FLNA, FASN, PGK1, RAB7A, YWHAQ, ANXA2, ANXA11, CCT5, PFN1, EZR, ARRDC1, VPS4A, CCT3

Column: mmc4.xlsx-Table_S3-Unnamed_4; mmc5.xlsx-Table_S4-Unnamed_4
Genes (15): ANXA4, THBS1, FN1, FLNA, PKM, CCT3, MSN, CFL1, YWHAB, YWHAG, TCP1, YWHAZ, ACTB, VCP, MYH9

Column: mmc4.xlsx-Table_S3-Unnamed_5
Genes (56): THBS1, ACTN1, CCT5, ARF1, PDCD6IP, ITGB1, YWHAE, ANXA7, MYO1C, EEF1A1, MSN, AHCY, TCP1, FN1, ATP1A1, ACTN4, ACLY, RAP1B, ANXA11, MYH9, ANXA4, HSPA8, EEF2, CCT2, YWHAZ, ADAM10, ENO1, HGS, ALDOA, LDHB, PFN1, CCT3, CD44, TPI1, ANXA5, CFL1, EEF1G, PKM, YWHAG, GNAI2, HSP90AA1, YWHAB, PPIA, GNB1, HSP90AB1, CLTC, RHOA, ANXA6, ITGA6, VCP, HSPA5, FLNA, PRDX2, ACTB, PRDX1, GAPDH

Column: mmc4.xlsx-Table_S3-Unnamed_6; mmc5.xlsx-Table_S4-Unnamed_6
Genes (25): YWHAB, HSPA5, FN1, YWHAG, HSPA8, THBS1, EEF1G, CFL1, PKM, ACTN1, TCP1, GNAI2, HSP90AB1, HSP90AA1, CLTC, RAP1B, MYH9, CCT3, FLNA, PRDX1, MSN, AHCY, YWHAZ, LDHB, ACTB

Column: mmc4.xlsx-Table_S3-Unnamed_7
Genes (84): VPS4B, ANXA4, VPS4A, ARRDC1, ATP1A1, PRDX2, KPNB1, CD44, CCT5, CLIC1, ITGA6, LAMP2, CCT2, AHCY, FLNA, GDI2, MSN, CCT3, YWHAZ, ADAM10, HSP90AB1, FN1, SLC16A1, GAPDH, FASN, RHOA, YWHAG, TCP1, EEF2, YWHAB, LDHB, EEF1A1, GNAI2, UBA1, PGK1, MFGE8, ANXA6, RAB7A, ARF1, RDX, RAB14, ANXA11, GPI, EHD1, FLNB, CFL1, ACLY, ACTN1, ACTN4, MYH9, GNB1, YWHAE, THBS1, PFN1, TPI1, ALDOA, RAN, CDC42, EEF1G, CLTC, ANXA5, PDCD6IP, PPIA, TKT, HSPA5, PKM, ENO1, ANXA2, RAB5C, HGS, ACTB, ITGB1, YWHAQ, VCP, FLOT1, LDHA, HSPA8, ANXA7, EZR, MYO1C, RAP1B, SDCBP, HSP90AA1, PRDX1

Column: mmc5.xlsx-Table_S4-Unnamed_3
Genes (78): CLIC1, CLTC, EEF1A1, FLNA, ACTN1, SDCBP, RAN, ANXA6, PFN1, TKT, YWHAB, CD44, LDHA, RDX, PGK1, KPNB1, ARF1, ANXA11, GNB1, EZR, EEF1G, MYH9, MYO1C, TPI1, CFL1, EHD1, ANXA5, ALDOA, FASN, GNAI2, ACLY, TCP1, PKM, MFGE8, EEF2, ITGA6, CDC42, HGS, HSPA8, RHOA, PPIA, FN1, ENO1, GDI2, CCT2, LDHB, RAB14, YWHAZ, RAB7A, CCT3, VCP, ATP1A1, GAPDH, ITGB1, ACTN4, PRDX1, HSP90AA1, UBA1, THBS1, ACTB, ANXA4, MSN, SLC16A1, PDCD6IP, GPI, YWHAG, YWHAE, CCT5, RAB5C, RAP1B, YWHAQ, HSP90AB1, AHCY, ANXA7, FLOT1, HSPA5, ANXA2, PRDX2

Column: mmc5.xlsx-Table_S4-Unnamed_5
Genes (55): ACTN4, ACLY, GNB1, ARF1, FLNA, MYO1C, CCT2, CCT3, LDHB, ITGB1, MSN, ALDOA, ANXA11, HSP90AA1, ITGA6, CCT5, HSP90AB1, AHCY, PRDX1, PKM, ANXA6, MYH9, CFL1, ANXA4, YWHAE, ENO1, PDCD6IP, YWHAZ, HSPA5, PFN1, GAPDH, TCP1, ANXA7, TPI1, CD44, CLTC, HSPA8, EEF1G, EEF1A1, YWHAG, RAP1B, PRDX2, ACTN1, VCP, ANXA5, FN1, PPIA, RHOA, ATP1A1, HGS, GNAI2, EEF2, THBS1, YWHAB, ACTB

Column: mmc5.xlsx-Table_S4-Unnamed_7
Genes (79): RAP1B, HSP90AB1, GDI2, MYH9, RDX, PPIA, MFGE8, CLTC, ANXA4, FLOT1, PRDX1, HSPA8, HSP90AA1, CFL1, YWHAZ, RAB14, ACLY, CCT5, ACTN1, FLNB, PGK1, UBA1, RHOA, TCP1, SDCBP, ACTN4, EHD1, ANXA5, HSPA5, PDCD6IP, CLIC1, ATP1A1, EEF1G, MSN, RAN, ITGB1, TPI1, KPNB1, ANXA2, ACTB, CDC42, GAPDH, VCP, ANXA11, YWHAG, ANXA7, LDHB, GNB1, HGS, LDHA, CD44, PRDX2, TKT, YWHAQ, GNAI2, FASN, EEF1A1, PKM, FLNA, YWHAB, MYO1C, FN1, SLC16A1, AHCY, PFN1, ENO1, THBS1, ALDOA, CCT2, GPI, CCT3, ITGA6, RAB5C, ANXA6, EZR, EEF2, RAB7A, ARF1, YWHAE

Column: mmc6.xlsx-Table_S5-Table_S5_Abundance_of_EV_markers_detected_by_DIA-MS
Genes (11): MSN, ACTB, PDCD6IP, PRDX2, A2M, HSPA8, FLNA, HSP90AA1, RAP1B, GSN, FN1
